Paper: PMC3267163
Source: Rummagene, which extracts columns of genes from supplementary tables. Genes are given as human symbols even where the study used another organism, and not in the table's order.

Column: CMM-11-304.nxml--Targets
Caption: **1**  Mammalian miRNAs Associated with Adipogenesis and ObesityHMGA2E2F6CDC34DLK1RB2p130TGFBR2PPARGCEBPAPDK1WNT3AEID1ERK5TCF7L2-KLF5PPARα
Genes (13): CDC34, CEBPA, DLK1, E2F6, EID1, HMGA2, KLF5, MAPK7, PDK1, PPARG, TCF7L2, TGFBR2, WNT3A
